Paper: PMC4785573
Gene lists read by software from the paper's tables and supplementary files (Rummagene). Names were converted to human gene symbols, whatever the organism studied; row order is not kept.

Column: hgv201560.nxml--Unnamed_3
Caption: candidate variants in the 4.5 Mb segment, potentially affecting TJAP1, HSP90AB1, NFKBIE and RUNX2 (**Table 1**)  Candidate variantsNPHP4IL23RTRIM11PTPN23MTNR1APPP2R2BTRERF1TJAP1HSP90AB1NFKBIERUNX2IL17FMAP3K7CFTRBIRC2SLC5A8SLC15A4FMN1ABCC6SLC5A10CCDC178TRPC4AP
Genes (22): ABCC6, BIRC2, CCDC178, CFTR, FMN1, HSP90AB1, IL17F, IL23R, MAP3K7, MTNR1A, NFKBIE, NPHP4, PPP2R2B, PTPN23, RUNX2, SLC15A4, SLC5A10, SLC5A8, TJAP1, TRERF1, TRIM11, TRPC4AP
